Paper: PMC6760787
Source: Rummagene, which extracts columns of genes from supplementary tables. Genes are given as human symbols even where the study used another organism, and not in the table's order.

Column: pone.0222292.s003.xlsx-KEGG_table_class_db-dis_gene
Caption: and ACVR2A, all were hypermethylated, Chemical carcinogenesis (GSTM3, hypermethylated) (Fig 5, Table 4 and **S3 Table**)  KEGG enrichment of genes related to different methylation levels.(XLSX)  Click here for additional data file
Genes (7): SLC2A1, ATP2B1, EPHA2, ALDH3A1, ATM, CAV1, JAM3

Column: pone.0222292.s003.xlsx-KEGG_table_class_db-CCGG_gene
Genes (7): SERPINA7, STX19, ORC6, FMO5, LPL, CCL19, HMGB1
